Source: Rummagene, which extracts columns of genes from supplementary tables. Genes are given as human symbols even where the study used another organism, and not in the table's order.

Genes (10): ICAM1 FIS1 NOS3 CCL2 GAPDH BCL2 IL6 CDKN1A MCL1 SERPINA3
Column: v319.xml-Table_1-Gene

Paper: PMC10759313
